Paper: PMC6770224
Source: Rummagene, which extracts columns of genes from supplementary tables. Genes are given as human symbols even where the study used another organism, and not in the table's order.

Column: cancers-11-01283.nxml--Gene
Caption: one nonsense, and one splice region in intimal sarcoma tumors from nine patients (see **Table 2**)  Somatic mutations in intimal sarcoma samples. Potentially actionable genes are highlighted in green. (Potentially actionable genes are highlighted in green.)ASXL1GLI1IDH2KDRMDM2MYD88NF1RARARETSETBP1ARHGEF12KDM5ATMEM127TOPBP1ERBB4BARD1ERCC5SOX2TP53U2AF1ATRCDKN1AFAT1PDGFRBPTCH1RECQL4ALKGATA1GRIN2AINPP4AJAK3NOTCH4PAK7EIF1AXERCC2MDM4NSD1SETD2EP300HGFATM
Genes (41): ERCC2, KDM5A, FAT1, ARHGEF12, ASXL1, GLI1, ERCC5, EP300, MYD88, EIF1AX, SOX2, TMEM127, GRIN2A, IDH2, NSD1, ALK, PTCH1, SETD2, HGF, MDM2, RET, MDM4, RARA, BARD1, NOTCH4, CDKN1A, TOPBP1, INPP4A, ATM, NF1, TP53, KDR, SETBP1, ERBB4, PDGFRB, U2AF1, ATR, JAK3, GATA1, RECQL4, PAK5
